Gene lists read by software from the paper's tables and supplementary files (Rummagene). Names were converted to human gene symbols, whatever the organism studied; row order is not kept.

Genes (14): ATM BARD1 MSH6 BRCA1 BRCA2 PALB2 CHEK2 TP53 NBN RAD54L MSH2 PMS2 FANCA BRIP1
Column: NIHMS1772233-supplement-Supplementary_Tables.xlsx-TableS5-Supplementary_Table_5_Other_cancer_diagnoses_by_Electronic_Health_Record_billing_codes_ICD_or_Penn_Medicine_Cancer_Registry_PMCR
Caption: code data identified 26 821 patients with no cancer diagnosis (Supplementary Fig. 2 and **Supplementary Table 1**)

Paper: PMC9035481
